Paper: PMC9464942
Gene lists read by software from the paper's tables and supplementary files (Rummagene). Names were converted to human gene symbols, whatever the organism studied; row order is not kept.

Column: Table_1.docx-0-Unnamed_0
Caption: L4-5 larvae, and adults of B. schroederi was evaluated via quantitative real-time PCR (qPCR). **Table S1**  Click here for additional data file
Genes (36): TLR6, TLR8, IRAK2, TLR5, IL17A, NLRP12, CD80, NOD2, TBX21, CTLA4, TLR4, BCL2, MRC1, CD163, TLR3, NLRP5, IL6, TLR1, NLRP3, NLRP2, NLRP6, PDCD1LG2, TNFAIP3, IL4, NLRP1, GAPDH, CISH, NLRP4, TLR9, CLEC10A, NOD1, TLR2, TLR7, PAK1, SIGIRR, IL10
